Paper: PMC4301910 (part 2 of 2)
Gene lists read by software from the paper's tables and supplementary files (Rummagene). Names were converted to human gene symbols, whatever the organism studied; row order is not kept.

Column: pone.0117753.s001.xlsx-edited_supple_txt-EnsemblID
Caption: There are a number of errors in **S5 Table**  Mutations and mutated genes in the CRCs and CLMs.(XLSX)  Click here for additional data file
Genes (2199): SPDYE1, HMCN1, SH3BP4, CD300E, KLF12, CPED1, CLDN19, KRT14, DNAH7, SLC37A3, CCNB2, RASGRF1, CRIPTO, DHX8, CARS1, KRTAP10-4, DPP3, ANO4, VWA8, CTNNB1, CFAP410, PICK1, PRDM1, TAOK3, POLH, PRAMEF4, TMEM45B, FBXO7, TRIM5, OLFML2A, TYW1, FOXD4L1, IL31, OR13D1, NTAQ1, RGPD4, PKHD1, USP32, TBC1D10C, IGF2BP3, GPR176, PTPN3, E2F7, DPYD, PCSK7, TNNI3K, CD300LD, TLL1, MSTO1, IL17RB, ADH6, L3MBTL4, C11orf65, RGPD3, PTPRO, FXYD3, JMJD1C, FUS, XAGE2, SLC18A1, AICDA, GPAT2, RNF207, PRAMEF19, TSTD2, ZNF782, TGFBR3, DSCAML1, NCOR1, DHFR2, PDE9A, GLYATL2, EQTN, GTF3C3, ADAM17, BSDC1, UGGT2, DSG3, MECOM, FBXO38, C4orf33, PPWD1, HTR3D, TTC21A, PLB1, OR4D11, NDUFV2, R3HDM1, TBX3, C5orf34, SEMG1, DRC12, CD46, PTPRN, TTC6, PCDH19, PLXNA4, FBXO34, MAL, SNX29, RAB19, OAS2, LRP5, OR52M1, PTPRJ, GMPR2, MAN2B1, CCDC180, KRTAP10-2, ECE2, MED24, UPP2, ERVW-1, ZNF560, TADA3, CCP110, ASF1B, TUBGCP6, CEP128, PANK3, B4GALNT1, OR14A16, ARMC3, KRTAP13-4, SH2B1, GK5, NR3C2, TAFA2, EPHA10, PCDHA9, IQGAP2, MISP, SIDT2, IL17RE, TPST1, H1-4, KCNJ11, PSG1, TFB1M, MMP27, SMC2, KRT31, SLC22A12, ZNF543, SP3, PTCH2, ADAM15, POLR1G, PNO1, KIR2DL3, FBXW10B, NFE2L1, MTA2, OR10G4, ZNF266, CLEC4C, MOSPD2, EMSY, FBXW7, STK40, UBA6, DHH, MIMS1, KMT2C, HAPLN4, FRMPD2, C4orf17, RBM12, WTAP, TBXT, ZNF233, GH1, MLKL, ZNF17, DKK2, SLC26A8, SAA1, POLR2I, REDIC1, PRR19, SLC25A24, LAMC1, SMAD4, ZNF510, SLITRK5, OR2M5, SELPLG, USP49, TFAP2E, RGS22, PI4KB, RGPD1, GDE1, ITGAL, TTC21B, CTR9, CACHD1, NBPF3, CKAP2, CD33, HS2ST1, BRAF, HYAL2, GUF1, TET1, SOAT2, KIAA0319L, COQ5, PRMT7, PFAS, ZNF140, ODAD1, NLRP10, TRIM33, ZNF573, IQGAP3, SLC24A4, CYP2D6, CTDP1, RETREG1, PCDHA5, GOLGA8B, PIP5K1A, OTOF, HS3ST5, PLEC, ERN2, UCP1, CNP, TAS2R19, OR2T4, CPAMD8, SPOCK1, METTL27, MTMR6, UNC5C, OR4N5, FILIP1, BAZ2B, ARMCX2, ZNF133, ADAM29, RPIA, KRT4, SYCP2, NFATC2IP, FLG, CDK7, MSRA, CDC27, MIOS, CHD1, GALNT7, SLC2A3, EDC4, CLN3, HTATSF1, PEDS1, BDP1, PRPSAP1, BMPR1A, LECT2, ATG2B, NPIPB4, PTPN14, PRAMEF2, GALC, EVC2, DCST1, DDX49, PIGQ, LCT, BPIFB1, ZNF611, NTN3, STON1-GTF2A1L, ZNF141, CIITA, ZSCAN18, ZFYVE27, CHCHD10, DMD, HYDIN, LNX1, MAGI3, OR10J1, LYSMD4, NOXA1, PRPF8, NHSL2, CLSTN3, DEFB105B, AVPI1, AFAP1, RASA2, SYCP1, GRK2, ADAMTSL3, GPR27, ADAM33, P2RX5, MAGEA9, TMEM33, CASC3, SOD1, LIMK2, SEC14L3, LDLRAP1, DPYSL5, DDX11, KATNIP, CALML5, LRRC55, MARK1, ANKAR, BPIFA3, MATN1, STX1B, PRICKLE2, TRPV2, HASPIN, EGFLAM, MAB21L1, WSCD2, ETAA1, SMR3A, TCF7L2, GLE1, SNIP1, TCN1, MYO5C, LTN1, GFPT2, MC5R, FBXL20, DUOX1, LIAT1, KIR2DL1, ROCK2, DAGLA, PINK1, MAGEC1, RTN4, ZNF479, USP17L21, CHML, GUCY1A1, TTLL2, ARSD, MDGA2, CR2, OR5D18, ITPA, TMC4, AKR1C4, H1-8, TRPC1, FAM47C, CCR9, TENT2, ZNF366, POM121, ZNF667, KRT26, KLHL6, MFHAS1, DPY19L2, NUP58, CTU2, KBTBD3, GALK1, TDRD5, ZEB2, ABCA8, NCBP3, ANKRD13D, MC2R, G6PC1, TIMM9, GPR37, ACCS, MYLK2, PCDHGA1, ACY1, TFAP2C, NGDN, UGT1A4, GGH, TRPC3, IFT54, AQP8, ATG13, AXDND1, FMO2, KDM4D, GNRH2, SUV39H2, TRIM49C, HMBS, TRIM7, BTK, SLC35F5, SIGLEC1, MYBPC1, LSM5, PRDM9, SVOPL, OR2T8, TYR, OR8D4, CLCN7, SPATA31A1, PCCA, GUCY1A2, CIRSR, F2, ICAM5, OR10AD1, MAP1LC3A, EEF2, CFAP20DC, USP17L15, CFAP54, CLEC1B, PCDHA3, PALB2, HSPA1A, SREBF2, CALCOCO2, SCN1A, NCAPH2, GATA1, DNAAF10, TULP2, PPP1R3A, ARRB2, RNF31, RAMP3, RBM26, INTS8, PRPF40B, CD163, TTYH2, FRMD6, INO80, SALL2, XDH, RAF1, GPR82, MESP1, INSC, CDH12, BMP5, NCOA6, FIGN, CILP, CRNKL1, BCAS1, CCDC88B, ZNF215, B3GAT2, NVL, VEPH1, GDF9, OR7D2, FCRLA, ROBO2, MLLT3, PFKFB1, RAPGEF6, GPX5, ATP8B1, CDH9, PCARE, SPTBN1, PLXNA2, DGCR6L, ADGRE2, NEO1, DNAL4, KCTD13, MRTFA, PTPRK, CEP43, ZBTB32, BRCA1, CREM, ARIH2, ZBTB7B, ANKRD34B, GDPD5, PNMA6A, ATIC, CFAP65, SIDT1, NOVA1, MKI67, FLNA, HIVEP3, RPL13A, CBLC, SESTD1, SENP8, AAMDC, SIGLEC8, RERG, SDC2, CCDC170, RFX4, OR8J1, CLIP2, RAB37, MTTP, CDC37L1, UFSP2, PCBD2, NPFF, EDRF1, POLR1B, POLN, DDN, NRDC, KAZN, SLC35G4, RECK, SPMIP4, CFHR2, GSTA5, SH3PXD2A, PRF1, ANKDD1A, OR9G4, RLF, EPB41L3, FRYL, LGALS2, ZNF77, GBP3, TMEM120B, WHRN, KLHL36, PIK3R1, ALKBH2, GPR158, CHGB, KIF20B, CSK, UCP2, SHD, STC2, TRAK2, BLTP2, COX4I2, COP1, PODXL, MMRN1, PDIA5, OPTC, SRRM1, ZZEF1, KDM2B, FASTKD4, RGS7BP, IPO4, RELN, NLRC5, QRFPR, VPS13C, RP1, SLC35F3, PGLYRP3, TRMT2A, ARHGEF11, LNX2, PNMT, PAX8, PCDHB14, LRFN2, GIN1, OR4S1, AK9, SEMA3D, PALS1, MAGI2, RDH8, IP6K1, MSR1, MBNL1, ABCC6, VPS37B, PCDHGA2, UBR5, CT47B1, PNRC2, GSTO2, MAP7D3, PSG6, USP45, EPHA3, UNC13B, GPR87, CPAP, ITGA5, TSNARE1, TGM5, PAH, MRGPRX2, TUBA3D, IPO5, CIAO3, CENPE, S1PR3, PCYOX1, ALDH1L2, CDYL, BRINP1, FAM167A, PADI4, XKR3, GOLGA8F, TMEM230, KCNQ5, USP5, CADM1, TMEM255A, TLN2, SLCO6A1, KDM3B, GLDC, VMP1, CLMN, OR4N2, G3BP1, CD5L, PCDHGA12, SVIL, OR2A42, TRIM49, USP17L20, DNAJC1, EPX, PSORS1C1, DDX4, ZNF768, DNAAF4, RNF146, TRAPPC14, CNTN1, XIRP2, TGS1, WASHC2C, BSN, WAS, DNAJC28, H2BW1, GOLGA3, HNRNPC, ZDHHC19, EXOC6, H3C13, EPHA4, RHO, CEP57, GLI3, CCDC97, RPS27L, MCF2L2, CPLANE1, MSC, EFCAB13, AKNAD1, STAP1, AIFM2, SV2B, MCPH1, CDH4, AOX1, RBMX, ZBTB20, PATZ1, OR5B21, PRKG2, CFAP95, USP17L19, LTBR, ATP6V0D2, KIF27, PSG5, TMTC2, PLPPR1, GGT7, SACK1D, UCK2, EFCAB6, NOMO3, TPSD1, PDGFRB, PCDHA7, HSFX1, PON1, LILRB1, PRLR, RPH3A, DQX1, ANKRD11, GALNT15, ZNF107, LAIR1, PPP1R2, NBAS, GINM1, OR52K1, DNAJB14, WFIKKN2, RGS3, ASAP1, HOXD3, RAB24, KLF17, LVRN, PDLIM3, NDUFS2, SPARCL1, ATAD3A, PRRC1, MDN1, DPH2, GRIP1, SCEL, SPTBN4, UGT3A1, MICAL2, MBD3L3, ZNF385D, GPR171, LY75-CD302, KRAS, IRX3, DACT1, TRIM55, CHAMP1, DEFB103B, NEK7, OR10H1, MBLAC1, EEF1B2, TNC, ACKR4, PNPLA1, GOLGA8A, GALNT16, GPATCH2, IL36R, PPRC1, RFX6, PGLYRP2, HTR3C, CRYL1, SLITRK6, CACNG1, TENM1, ADAMTS16, HRNR, OR6K6, SUGP2, CWF19L1, KIAA0408, USP17L22, PCID2, NCAN, DPEP1, GPT2, DYNC1LI2, S100G, MACC1, NUAK1, USP53, KCNA5, S100PBP, ZNF350, TANC1, NOCT, NAALAD2, USP18, LILRA6, TSSK3, ST14, SLC45A4, ZMPSTE24, MYOCD, ARHGEF10, ZMYM1, CSF1R, CHRNA10, GSTO1, OSBPL7, CLPTM1L, SLC2A9, GIGYF2, CTSH, BLTP3A, APBB1, RHBG, TMEM14B, OR2G6, IGDCC4, ME3, IFT122, THAP12, DDX54, GMEB1, CST5, MACROD2, COL5A1, AQP12B, SPTB, CUX2, CCND1, ACTG1, OR6N1, LCP1, OR4E2, ANKS6, IGSF21, RALGPS1, CILP2, KDM7A, GOLGA6B, OTOP3, ACKR1, ZNF227, CAT, ZNG1C, SLC4A3, TCP11, ZUP1, ZNF521, SETD2, HOXD11, CSRNP1, PGGHG, AGAP5, FZD1, GRP, ZFYVE26, COL4A3, TRAPPC6B, POM121L12, IL17F, PZP, PRAMEF1, MBP, CCDC183, DNAI3, MOK, CPPED1, SLC6A15, MAPT, CFAP70, SPEM1, PSTPIP2, NPHS1, GRIK3, ADCY1, ZBBX, GAPVD1, HECW1, MET, MOSPD1, DZIP1, ZNF746, TBC1D31, ECD, FBXW9, TIMMDC1, MYF6, COL6A2, CPS1, SH3TC2, LCE2B, TMA16, SERPINE2, ALDH2, C10orf90, USH2A, CHID1, HK2, OR5T2, WDR83, FAM9A, COL5A3, FGA, SYNE1, TRAPPC10, PLXNC1, KCNAB1, GCOM1, AGAP3, KRTAP9-2, NLRP11, NMNAT1, SULT1A2, RIMS2, ACBD4, ZNF684, OR14C36, RB1, ZFYVE9, P3H2, SYCE1, CRY1, CPXM1, MYO1F, BLM, SPDYE2, SULT1A4, TRIT1, RYR1, GLI1, TUBA3E, OR4C15, PCDHB4, DGCR8, MROH7, XPR1, HHAT, PRAMEF15, SPATA20, MAP1B, POU2F3, MAGEB3, TAS2R20, CEP85L, FAM107B, NOD2, KIF12, RBFOX1, PCDHAC2, CCDC185, TMEM17, AVPR1B, ACO2, TGM4, GLIS3, TMEM252, PRB4, CYLC2, KRT38, FAT4, BNC2, TAS2R41, SPATA31E1, NIBAN3, PDZRN3, NBEAL1, NRCAM, CYP4F2, KCNJ9, OR10G8, ZKSCAN2, GABRR1, SCNN1G, ASGR2, SEC24D, OR10S1, PTPRA, STK4, CD93, SPINK5, RGPD2, HAX1, AMY2A, DCTN4, COMMD10, OR5B3, WDSUB1, E2F3, MED12L, GRIK4, ABCG2, PRKG1, CHD6, USP6, ARHGEF9, CCDC40, RRM2B, CNTNAP3B, CARM1, FAM117A, RNF43, BMP2K, MUC13, IGSF10, MYH1, FOXK1, TBC1D26, SIGLEC6, OSBPL6, DCLK1, CRYGC, NUTM1, TRPM4, PARD3, METTL9, OR5AS1, SPATA6, OR4N4, PRSS58, NCKAP1L, ARHGEF17, LPA, PBK, MED23, MAP1A, NKX3-2, GRM2, DDX24, SLC12A5, STS, PARP4, NMRAL1, TATDN1, VCX3A, WDR35, NOD1, SLC36A2, GBP1, UNC45B, PCDHB11, UGT2A1, STIP1, TG, SLC1A6, SHLD1, PREX2, UBOX5, FIBIN, PSPC1, ATP6V1B1, DISP1, NACA2, LHPP, PIK3C2A, PDHA2, CHPF2, FSIP1, BRINP3, SLITRK1, ADAM2, NTNG1, USP11, TYSND1, PTAFR, MYSM1, OR9I1, ADCY4, CYP26B1, PYGO1, PPID, SLC28A1, COG5, SLC15A4, SP110, ITGA7, STRA6, TSPYL5, MRC2, GALNTL5, ZNF217, PRAMEF6, GRHL1, SPAG1, PTS, OR10H2, POLR2A, CYP2A13, NOTCH2, HSD11B2, ZFAND4, C7orf25, RCOR1, ULK2, DMAC2, SPDYE2B, CALN1, LRRC75B, PDZRN4, MIGA1, MAGEB2, BCO1, PRKCQ, LRP4, ESCO2, ST3GAL4, CYP27A1, CPNE4, TAF1L, LOXL3, RP1L1, MAP3K9, USP17L17, EGF, CYP1A2, THOC2, PRAMEF8, ZMYM3, FOXS1, USP17L12, SLC10A5, LILRB4, TTLL3, CPNE9, CEACAM19, DGKI, ZNF804A, IGLL1, BRCA2, CDCA8, POTEH, ANAPC5, RGS8, ODAD2, NPC1L1, UBN1, CCDC102B, UBR2, KIF7, ATR, HHIPL2, MALL, HNMT, UGT2B28, HTR2C, VSIR, FAM117B, OVGP1, ZFYVE16, RUNDC3B, CASP1, SETBP1, YTHDF2, PIAS4, PRDM10, CNBD2, TFAP2B, ZNF230, RBM19, ECE1, KLHL11, GJD4, SAMD15, LEMD3, FAABTP, ENPEP, PTPDC1, ERMP1, TOX2, GSDMC, PCK2, RAPGEFL1, KLF3, ADRA1A, SAFB2, LARP4B, PACSIN1, NASP, ZP4, TYW2, NUTM2E, OPRL1, PRAMEF7, PRIMPOL, RPAP1, TNKS2, UBA1, CFI, F5, DSCAM, ENKD1, PTPN22, TRIM56, KATNA1, TPTE2, UPK3A, ZNF430, TNNT3, NSD1, COL9A2, UBAP2, LGALS14, MARCHF4, TRAT1, NUP54, PROKR1, ABCA1, FANCD2, AGTR1, AP4B1, OR6C76, RIT2, AASDH, SPEG, STAB1, COBL, FZD4, CNTNAP1, CSKMT, CLEC12B, AGGF1, FBXO40, VPS13B, POTEM, TTC7B, GCNT4, C1orf122, RPE65, RMI1, KANK1, CHRM2, SLC16A2, VCAN, ADAMTS8, NUP214, BOC, PRG3, MANBA, MLIP, CLC, LPAR4, CX3CR1, CDON, TAF2, ZNF500, GABRA4, HBZ, PELI3, GGA3, GSDME, ZNF528, PRR16, IQGAP1, PCDH11X, DMXL2, ABCA4, SPTA1, GALNT5, DSCC1, NRG1, CHD5, TBC1D21, PRB1, MLH1, SPATA4, CES1, ANKFN1, HSP90AB1, RASEF, CEP112, NEBL, MAP9, CAMTA2, ZNF615, DCTN1, ARHGEF40, COL14A1, ERBB4, EXOC3L1, S100A5, ANK1, TAAR6, NUP210L, ZNF177, STK38L, ALOX15B, AZGP1, CCT6A, PRKCH, TLR3, CDC25A, TCTN1, PDE6A, RSU1, ASCC3, LUC7L, MAP2K3, TRAPPC9, ITIH5, OR5D14, FRG1, VPS41, TASOR2, AADACL2, CHSY3, HES6, LIX1, TSN, KNL1, ZCCHC12, CCDC27, SMARCAD1, KRT76, IRF2, DUS1L, PRSS54, HRG, PIGO, HINFP, EIF2B3, CHRDL2, SFT2D1, DNAH9, ITGA2B, NLRP14, AKAP13, ICMT, ACAP2, OR4F5, UBAP1, GRN, RASGRF2, DCAF6, TMEM176B, LAMA2, GALNT8, DNAH5, HMMR, NUMA1, PRDM7, PRDM12, AKAP17A, SHPRH, OR5A2, NPIPA5, IPO13, CHST8, WDR81, GSAP, ALK, YIF1A, ASXL1, RAD54B, ADAMTS7, SIRAL2, IDNK, PNKD, SMAD9, TRAPPC12, PGK2, MKKS, CDCP2, ABCE1, NES, LYST, CNOT8, JPT2, FLNC, OR2T34, COPG1, AQP4, PIGR, NRAP, HUWE1, ZNF160, PES1, BMP3, IL38, OR10G7, RHBDF1, SPATA22, SOX9, ACP7, GAGE12J, ARHGAP21, DCAF12L1, MED13L, H1-6, PDGFRA, PPAN, CDC42BPG, ZNF709, CRB2, ANLN, TLK2, NTNG2, IGSF5, SLC45A2, TULP1, SACK1B, FAM111A, TMEM130, UBE2O, PWWP3A, INTS4, ATP6V0A2, CNTN3, RALGDS, CD300C, SPAG16, DNAJC3, C1QTNF2, LYZL2, SLC35G5, PTPRN2, KCNF1, GBF1, STXBP5L, KIR3DL3, NR6A1, ZNF154, ZNF264, BRME1, GPNMB, HCAR3, ZNF460, UBE2E3, DENND1A, HERC2, KCTD8, INHBE, PDE1A, UPK1A, NUDT11, HOXB1, PNLDC1, TLR8, CCDC157, SLC7A14, ZNG1A, CD180, S100A7A, CSMD2, USP17L11, EIF4B, BPI, ATG16L1, ADCY2, SLC13A2, TKTL2, PAFAH2, DCHS2, PUS1, ANXA10, POGZ, DEGS1, PBXIP1, OR2A5, GCC2, BBS7, MCHR1, SMC1A, DLC1, TNS4, GPRIN3, SDK1, PFKL, CROCC, AMBN, TMEM74, OR52B6, ZKSCAN7, RPS6KC1, MAGEA6, KCNB1, FAM209A, NLRP8, NUP62, TAF13, MAP7, MAGEB16, FHDC1, LPCAT4, LIMS1, JHY, OR6C3, OTUB1, CENPF, PATJ, HGF, KRT32, ZHX3, REST, SELE, PCDHB6, FCHO1, CGREF1, ADAMTS5, MFAP4, CABIN1, NEK5, HRC, ZNF71, POFUT4, LRRN4, ENO3, SYCE2, ZNF25, IL4R, FAM209B, GLT6D1, DCAF8L1, EXO1, NDST2, PTPN7, PKD1L1, HARS2, PARP9, ITGAV, DCAF12L2, CSTF2T, SLIT2, CAMK2B, ZNF536, QPCT, OR51A7, EXPH5, AGL, KNDC1, CSTL1, TNRC6A, RNF123, ZDHHC11, NECTIN3, LY96, DRAXIN, ROGDI, OR1A2, OR6T1, ARHGEF37, PPP1R14D, CCDC141, RETSAT, WDR90, CES5A, ORMDL1, MTMR11, ABCA12, IL31RA, NEUROD6, NALCN, PBRM1, AGAP9, SH2D4A, PRR20D, HLTF, ANK2, OR2T33, HAP1, PDLIM7, NIN, ZIC1, CUBN, OSCP1, ARHGAP30, ADGRE5, MLX, NUP98, RAB3GAP2, GDF3, TTC3, PRR30, CNTNAP2, STRN4, OGFR, SACM1L, CEP20, PCDH10, RIPOR3, POLQ, CYP11B1, ALDOA, CTNND2, CBLIF, ESD, MOV10, C8A, KRT75, INSRR, SBF2, MAGEC3, MUC17, MASTL, ATRN, ANKRD17, ATP6V0A4, PHKA2, KCNQ4, GSDMB, ETV6, GSDMD, BCL10, BCLAF1, PTK2, SERPINB10, SPHKAP, NDE1, ZNF705A, COL6A1, UBQLNL, NPC1, CCDC30, MAGEC2, SPTLC3, SAMD7, CLEC18C, AMACR, BRAT1, SRRM2, GPR142, CCDC32, PXYLP1, COL1A2, PLEKHA4, PPARGC1B, NEFM, WRAP53, HSPG2, ROR2, MCM3, PHYHD1, BPIFB3, ZNF532, GPRASP2, SLC5A11, GPSM2, RHOT1, DSC1, APOBEC3G, GIMAP7, IL7R, LRRC23, ATRX, LRRC4, PPL, BCDIN3D, FRMPD4, UGGT1, KRT83, ENTR1, SPATA31A6, ZNF277, ARID1A, CTDSP1, RPS3, OSBPL9, NDST4, FN1, CD1E, GPRC6A, TMEM52, PLEKHG1, ACCSL, PRSS1, MYO9A, CTSK, PIBF1, NDRG1, IL27RA, CAMK1D, P2RX7, SECISBP2L, GAD2, ZNF468, RPS6KA2, TBC1D32, MYO1C, GCFC2, CFAP251, MYCBP2, TMEM107, TJP2, EMC1, CFHR3, ANGEL1, CACNA1F, MCM10, FBLN1, GTF2B, POLE, TMEM63B, EPHX1, SNX3, KRT27, SHLD2, PHC1, DYSF, HID1, F13A1, AGAP6, CNDP1, C8orf34, GRIN2A, ERBB3, OR5B2, IKBKB, TSEN54, FGL2, RASAL1, CCDC158, SSBP3, CHRDL1, FRMPD1, KRT24, GRIA2, LDB3, ARID3C, SLC41A1, CIP2A, OR51I1, USP17L18, CD200R1, OR4C13, ERBB2, ADGRG2, FAN1, COA3, CLVS2, SULF2, TUBD1, HEATR1, DCLRE1C, ADGRB3, OR2B11, FAM114A2, CRYBB3, ABCC12, THBS1, PRAMEF14, NPY4R, BST1, INPP5F, ACOX2, VPS51, RAD52, OR10G9, SLC8A1, MYMK, MACF1, CUL1, ALPK3, FBXL14, PASD1, CEP55, CDK13, ZSCAN16, OR6K3, CFAP44, KIF2B, PHF24, ITGA1, COL4A6, TSPAN16, OXCT2, SRD5A1, KCNH1, PSMD1, TBPL2, ZFP3, ROBO4, SPEF2, CLSPN, GLB1L, PIGG, POTEG, TMEM132E, MUC7, DICER1, CLEC14A, LENG1, KCNE5, TTPAL, DENND6A, SLC35F2, PRKCE, IPPK, CSNK1A1L, MMP16, MAPK13, MLF2, HSD17B4, ZBTB11, GPM6A, SPIN1, NIPSNAP3A, KTI12, CFAP300, LRFN3, CCPG1, OR8K1, RPRD1B, TMEM131L, PLXDC1, PTPN5, APOLD1, BCL9L, C22orf23, MYO1B, NQO1, ATXN3, RUSF1, KCNJ12, FGF13, JAKMIP2, PPP1R15B, MYH10, AURKC, PRB2, TTN, PENK, SMARCAL1, MYLK3, ATP2C2, RTL3, FERD3L, GRXCR1, ZHX2, COX18, GATAD2A, MPHOSPH10, NFATC2, KANK4, DEFB108B, TRPS1, MANSC1, ARHGAP20, ITIH4, OR4D1, ABCA6, OLFM4, CPT1C, ZNF518B, ANK3, LRRIQ1, CFAP61, AARS1, HAND1, ZNF451, APOO, SEMA4A, C5AR1, PSMC4, CHIT1, GLI2, MID2, MYL1, SDE2, TMEM156, CH25H, PCDHA8, SAA2, TP53, SMIM15, KCNK1, INPPL1, GLRA3, SKAP2, WWC3, PSG2, PDIA6, ABHD17A, OR4P4, SLC2A14, NPNT, ARSF, RHOBTB1, CTPS2, UGT1A1, NUP188, CDH18, NETO1, TBX21, NUTM2D, PLEKHG4B, SACK1H, CHST9, ACTR3C, LSR, COL6A3, FANCC, TXLNG, RNF213, ARHGAP17, PSKH2, HPS5, IFI44L, KDR, ADAMTS18, OR10H3, PPP2CB, ABCA10, AHNAK, ALMS1, JAM3, GABRB1, RCAN3, SLC9B1, OR4F6, MIX23, PAX1, ENPP7, LRP1B, OR2T27, TRPV3, ANKS3, BAX, GGT1, REEP4, SLC26A4, CAPN10, TMPRSS15, PGAP4, PCDH15, GRTP1, ADGRD1, DGKG, PDE8B, RPGRIP1L, KRT8, TTBK2, KIDINS220, WDR36, DNAAF1, HAPSTR1, FSCB, LRRC4B, ADCY8, ZNF416, CAPN12, SRGN, AP1G2, EDN1, FRY, ZNF652, OR1C1, RASA3, SDCBP2, STARD3, PCDHB12, MATK, ADGRB2, GPRASP1, JCAD, CHRNB3, TRIM63, NFU1, PUS7L, PLD1, PIK3CG, CTLA4, ALOX12B, SNW1, AKAP9, PTPRT, ZNF423, EPHB3, ZNF79, ZNF649, TLL2, CNOT1, PCDHB5, PDCD6IP, ODAPH, CDH5, OR8H3, CT45A5, MED13, FNDC3B, C22orf39, C4orf36, UBASH3B, GOLGA8J, DES, TMPRSS6, PCDH12, TRIOBP, OR51F2, DIDO1, PLPPR4, VPS16, FLT4, OR8H2, ZNF564, LRRK2, ADGRG4, MTFR2, KCNJ13, NMS, CAND1, ARHGAP10, TNFSF11, SCFD2, SNTG1, HM13, AASDHPPT, WDR41, CSMD3, ANGPTL1, DNAJC21, OR2AG2, OR4D6, SGIP1, RESF1, ZNF804B, SALL3, PASK, REV3L, POTED, ATM, OR5B17, HOXC10, BBS1, ACSM2B, TSHZ2, ESM1, RACGAP1, CAPN7, DSG1, AFG1L, AOC1, KIF1B, OR5D16, TNN, BRD4, FYCO1, TRIM69, PNPLA7, SRA1, ANKMY1, CTSS, TRPC4AP, FAM111B, SPATA31G1, AKAP7, METTL1, SLC14A2, DDI1, ELF3, COBLL1, MYLK, HIVEP1, MCUR1, PTPRH, TUB, CNOT12, ANKS1A, NUTM2G, DENND2A, AP4E1, DHRS4L2, LILRA1, FOLH1, IZUMO4, PER3, ARFIP2, LRRC37B, CYP2A7, PCDHA6, HEXB, PDE4DIP, CHD2, TDRD1, ATRNL1, ADAM23, KRTAP5-8, ROS1, HPX, NPIPA1, GC, ABCC2, NOP14, CRISPLD2, RAI14, TDRD7, SYDE1, ZNF343, OR2K2, ENAM, PYGB, OR51B6, RTL8A, ZMYM4, EDNRB, TRAF7, CLSTN2, PPIG, EZHIP, FLT1, TM4SF20, IL16, SEMA3A, SENP7, HADHA, PGF, VWCE, AQP2, PLEKHN1, MT3, LINGO4, TMEM236, LILRB3, STRN3, COL12A1, KCNJ5, TRPC5, OR10P1, CNTLN, TAF9B, ACTR8, GXYLT1, RRP1B, ERMAP, CAVIN2, WDR64, OR8J3, TEK, GPR174, ZSWIM3, ZNF436, GRAMD1C, AADACL3, ULK4, P3H1, SLC27A5, CCDC146, OR5AU1, LGALS9B, POFUT3, FBN1, FLG2, ASB17, OR5H6, PSMD13, ITSN1, ST8SIA1, GOT2, WASF3, TRIML2, NR1D2, TAS1R3, CKLF, PPP1R17, TFPI2, PKP1, ABCC3, FNIP1, CFAP47, TEX15, SH3PXD2B, PRH1, SLFN11, OR4M2B, BCOR, KCND2, PLCB3, NUPR1, LBP, CRBN, SCN10A, FANCA, COL27A1, CPOX, OXNAD1, SLX4, PRKN, SMYD4, TMPRSS11A, NUDT6, TLR5, SEMA6D, MBD1, VPS18, RTKN2, WDR47, COQ4, LRP2, HRH2, LRGUK, ODF4, MARF1, FAT2, SCAND3, KDM5D, ARL10, APC, CLEC1A, CLPS, OSTF1, SLF2, ZNF24, SLC22A7, TELO2, KRT33B, TMTC1, ZNF112, PCDHB7, SIM1, LAMP1, RFWD3, SLC45A3, FNDC7
